Paper: PMC7025138 (part 13 of 13)
Gene lists read by software from the paper's tables and supplementary files (Rummagene). Names were converted to human gene symbols, whatever the organism studied; row order is not kept.

Column: mmc2.xlsx-Table_S6-Unnamed_1237
Genes (5): AAMDC, ADGRL2, NTRK1, PISD, ZZEF1

Column: mmc2.xlsx-Table_S6-Unnamed_1238
Genes (5): BICDL2, FAM9B, IFT46, RPN1, SAP30BP

Column: mmc2.xlsx-Table_S6-Unnamed_1239
Genes (5): GGH, KYNU, NWD2, PTK2B, RASSF4

Column: mmc2.xlsx-Table_S6-Unnamed_1240
Genes (5): DCAKD, KCNJ15, RAD54L, RIMS3, TRAF3IP2

Column: mmc2.xlsx-Table_S6-Unnamed_1241
Genes (5): ADGRG6, GFRA1, MOGAT1, PSME1, SUPT4H1

Column: mmc2.xlsx-Table_S6-Unnamed_1242
Genes (5): EGR3, GALK2, HMCN1, MRPS18A, TREM1

Column: mmc2.xlsx-Table_S6-Unnamed_1243
Genes (5): CCDC33, CWC27, HAAO, KRT26, P2RX7

Column: mmc2.xlsx-Table_S6-Unnamed_1244
Genes (5): DNASE1L2, EBF2, MEFV, PDE1B, ZPBP

Column: mmc2.xlsx-Table_S6-Unnamed_1245
Genes (5): COXFA4L2, NUFIP1, PNPT1, SCGB1A1, YIPF1

Column: mmc2.xlsx-Table_S6-Unnamed_1246
Genes (5): IGF2BP1, PHYH, SLC35G1, SPNS3, TRIM27

Column: mmc2.xlsx-Table_S6-Unnamed_1248
Genes (5): BPIFA3, CAMTA1, PLIN1, TIMP1, ZNF668

Column: mmc2.xlsx-Table_S6-Unnamed_1249
Genes (5): DOCK6, FABP7, NUDT12, PICK1, PSD4

Column: mmc2.xlsx-Table_S6-Unnamed_1250
Genes (5): NR0B1, OCSTAMP, PFDN4, SIVA1, TGM3

Column: mmc2.xlsx-Table_S6-Unnamed_1251
Genes (5): CSTL1, IFITM1, PPP1R27, SPINT1, VAX2

Column: mmc2.xlsx-Table_S6-Unnamed_1252
Genes (5): NENF, PIN1, SLC1A2, TUT7, ZNF736

Column: mmc2.xlsx-Table_S6-Unnamed_1253
Genes (5): NIPSNAP3A, NMU, OR13C8, SLC25A45, STAT5A

Column: mmc2.xlsx-Table_S6-Unnamed_1254
Genes (5): ACTN2, EEF1A2, GNL2, RLN3, SIPA1L2

Column: mmc2.xlsx-Table_S6-Unnamed_1255
Genes (5): CAPNS2, OTUD6A, PTPRJ, RHOU, VMA12

Column: mmc2.xlsx-Table_S6-Unnamed_1256
Genes (5): GPR52, HTR3D, KATNB1, MTNR1A, XRCC1

Column: mmc2.xlsx-Table_S6-Unnamed_1257
Genes (5): DUSP7, NCKAP5, SNW1, THBS3, ZC3H18

Column: mmc2.xlsx-Table_S6-Unnamed_1258
Genes (5): CRTAC1, PPP2R5E, PTDSS2, REM2, SLC4A11

Column: mmc2.xlsx-Table_S6-Unnamed_1260
Genes (5): CORO2A, DYNC2I2, SRGAP1, TXN, ZNF829

Column: mmc2.xlsx-Table_S6-Unnamed_1261
Genes (5): CHST9, DYNC2LI1, MORN2, TBKBP1, TTC7A

Column: mmc2.xlsx-Table_S6-Unnamed_1264
Genes (5): CPT1C, DPF2, PAICS, ST8SIA4, TIMM21

Column: mmc2.xlsx-Table_S6-Unnamed_1266
Genes (5): FAM162B, ITLN2, SEC13, SH2B2, SLC35A2

Column: mmc2.xlsx-Table_S6-Unnamed_1269
Genes (5): DYNC1I1, HSCB, NUDT6, PQBP1, TCF20

Column: mmc2.xlsx-Table_S6-Unnamed_1270
Genes (5): ATOH1, MIEF2, PADI2, SLC39A3, TOX3

Column: mmc2.xlsx-Table_S6-Unnamed_1271
Genes (5): OGN, OR1M1, PLAGL2, RORC, SLAMF1

Column: mmc2.xlsx-Table_S6-Unnamed_1272
Genes (5): FBXW10B, IL33, MTMR3, NUTF2, PHF12

Column: mmc2.xlsx-Table_S6-Unnamed_1273
Genes (5): H1-1, MAPK13, PLCXD3, WDR73, ZNF124

Column: mmc2.xlsx-Table_S6-Unnamed_1274
Genes (5): CENPW, HELZ2, RBM24, SLFNL1, ZCCHC2

Column: mmc2.xlsx-Table_S6-Unnamed_1275
Genes (5): ADAMTS5, CHI3L1, NRXN3, OSGEPL1, PCCB

Column: mmc2.xlsx-Table_S6-Unnamed_1276
Genes (5): ATF7, KCTD4, TIFA, WDR18, ZNF219

Column: mmc2.xlsx-Table_S6-Unnamed_1277
Genes (5): ARHGAP29, ODF1, RNF113B, TCAP, TMEM184B

Column: mmc2.xlsx-Table_S6-Unnamed_1278
Genes (5): DLGAP3, GNAI1, IGHMBP2, MEF2D, TMSB4Y

Column: mmc2.xlsx-Table_S6-Unnamed_1279
Genes (5): HELT, LCE3D, PMS2, PRICKLE3, SYTL3

Column: mmc2.xlsx-Table_S6-Unnamed_1281
Genes (5): ANO5, LRP8, NSMAF, TAS2R5, ZNF417

Column: mmc2.xlsx-Table_S6-Unnamed_1282
Genes (5): OR10R2, PIM2, PKIB, SART1, SULF2

Column: mmc2.xlsx-Table_S6-Unnamed_1283
Genes (5): PIN4, PLP1, PSG3, RANBP1, TMPPE

Column: mmc2.xlsx-Table_S6-Unnamed_1284
Genes (5): CLPSL1, FSD1L, MCCC2, TRIM6, UHMK1

Column: mmc2.xlsx-Table_S6-Unnamed_1285
Genes (5): ABCA12, MSH3, NAGPA, NLRC4, ZNF10

Column: mmc2.xlsx-Table_S6-Unnamed_1286
Genes (5): ADGRG2, KPNA5, OSGIN1, OTOP3, TMEM39B

Column: mmc2.xlsx-Table_S6-Unnamed_1287
Genes (5): ARX, HLA-G, PDCD1LG2, TESK2, TLCD1

Column: mmc2.xlsx-Table_S6-Unnamed_1288
Genes (5): DIS3L, NXPE2, RAB42, TTC21A, UBE2R2

Column: mmc2.xlsx-Table_S6-Unnamed_1289
Genes (5): HIGD1B, LILRA5, ME1, PXMP4, UBE2E3

Column: mmc2.xlsx-Table_S6-Unnamed_1290
Genes (5): CLEC6A, OR5K2, PROCA1, SANBR, SIGLEC9

Column: mmc2.xlsx-Table_S6-Unnamed_1291
Genes (5): ROBO2, SLC30A10, TXNDC12, UBE2J2, ZC3H15

Column: mmc2.xlsx-Table_S6-Unnamed_1292
Genes (5): CLDN1, GTF2A2, LIMD1, MCAT, SIRT7

Column: mmc2.xlsx-Table_S6-Unnamed_1293
Genes (5): LYNX1, NOTO, QRFPR, SCT, SOCS3

Column: mmc2.xlsx-Table_S6-Unnamed_1294
Genes (5): BTBD8, FABP1, PYGB, SAP30, SENP5

Column: mmc2.xlsx-Table_S6-Unnamed_1297
Genes (5): CYP3A4, DNAH9, GPX2, SLAMF8, SLC16A1

Column: mmc2.xlsx-Table_S6-Unnamed_1298
Genes (5): CCDC122, LHFPL2, NPTXR, RGL3, SPAG6

Column: mmc2.xlsx-Table_S6-Unnamed_1299
Genes (5): H2BC21, KCNIP1, OGFOD2, SEM1, TCEAL5

Column: mmc2.xlsx-Table_S6-Unnamed_1300
Genes (5): MAST2, PITX1, TCP10L, TEX26, VIM

Column: mmc2.xlsx-Table_S6-Unnamed_1303
Genes (5): FIBIN, OR51I1, RAE1, RNF135, SETMAR

Column: mmc2.xlsx-Table_S6-Unnamed_1304
Genes (5): ADI1, CEP295, DDX6, EPHB4, PDE1A

Column: mmc2.xlsx-Table_S6-Unnamed_1305
Genes (5): ANGPT1, KRT15, PADI3, SLC2A5, TTLL12

Column: mmc2.xlsx-Table_S6-Unnamed_1307
Genes (5): B3GALT2, CHURC1, HMHB1, SERPINA1, THAP8

Column: mmc2.xlsx-Table_S6-Unnamed_1308
Genes (5): CALHM2, CYFIP2, MYH2, OTOF, TAPBPL

Column: mmc2.xlsx-Table_S6-Unnamed_1309
Genes (5): ADAMDEC1, GPC6, LITAF, TRIB1, ZNF771

Column: mmc2.xlsx-Table_S6-Unnamed_1310
Genes (5): CSMD3, EGR2, MYOM3, WLS, WSB2

Column: mmc2.xlsx-Table_S6-Unnamed_1311
Genes (5): ANKRD30A, PCDHGB2, PPP2R2D, SAC3D1, STAT6

Column: mmc2.xlsx-Table_S6-Unnamed_1312
Genes (5): BTBD9, CCDC181, MLH1, OR10A5, USF2

Column: mmc2.xlsx-Table_S6-Unnamed_1313
Genes (5): FXN, GSR, KRT9, PLA2R1, SNX20

Column: mmc2.xlsx-Table_S6-Unnamed_1314
Genes (5): FAM227B, KCNB1, SLC23A3, SNX33, WARS1

Column: mmc2.xlsx-Table_S6-Unnamed_1315
Genes (5): EXOSC2, GCNT2, LY6G5C, PCDHB10, TRPM2

Column: mmc2.xlsx-Table_S6-Unnamed_1317
Genes (5): CPXCR1, NR4A2, SPATS1, TINF2, ZFYVE27

Column: mmc2.xlsx-Table_S6-Unnamed_1318
Genes (5): AADAT, CASP4, MTIF3, PPP1R8, SCNN1D

Column: mmc2.xlsx-Table_S6-Unnamed_1319
Genes (5): IL1RAP, IL2, MSMO1, OR51V1, ZNF841

Column: mmc2.xlsx-Table_S6-Unnamed_1320
Genes (5): IL7, OR10H2, S100A10, SNRPE, ZNF185

Column: mmc2.xlsx-Table_S6-Unnamed_1321
Genes (5): GAS1, NEUROD1, NPNT, PRKAG3, SPHK2

Column: mmc2.xlsx-Table_S6-Unnamed_1322
Genes (5): COL4A5, GADD45G, MB21D2, PDE6D, PGS1

Column: mmc2.xlsx-Table_S6-Unnamed_1323
Genes (5): CHAF1A, LRRC59, OR2M5, RBMXL2, TLR7

Column: mmc2.xlsx-Table_S6-Unnamed_1325
Genes (5): GOLGA6D, GPR155, MAST4, RNF148, TMEM38A

Column: mmc2.xlsx-Table_S6-Unnamed_1326
Genes (5): HAUS2, IRGC, SLC25A13, VLDLR, ZNF746

Column: mmc2.xlsx-Table_S6-Unnamed_1327
Genes (5): ATP6V0E1, CCDC142, MITF, SCARF1, SLC16A2

Column: mmc2.xlsx-Table_S6-Unnamed_1328
Genes (5): ATP23, ENTPD4, OR4D6, RSPH14, SMIM7

Column: mmc2.xlsx-Table_S6-Unnamed_1330
Genes (5): EPB41L4B, RXFP3, TRPC4, ZFAT, ZNF556

Column: mmc2.xlsx-Table_S6-Unnamed_1331
Genes (5): ANKRD18A, GINS4, SIN3B, SMIM43, STOML1

Column: mmc2.xlsx-Table_S6-Unnamed_1332
Genes (5): IGDCC4, KCTD11, NRK, SLC25A15, ZNF432

Column: mmc2.xlsx-Table_S6-Unnamed_1333
Genes (5): FSCN2, ITCH, OR5AC2, TMEM53, UBN1

Column: mmc2.xlsx-Table_S6-Unnamed_1334
Genes (5): DYDC1, GPIHBP1, MEGF6, MYO1E, RPL23

Column: mmc2.xlsx-Table_S6-Unnamed_1335
Genes (5): EFTUD2, PRUNE1, RHOB, TBC1D3, TMEM52B

Column: mmc2.xlsx-Table_S6-Unnamed_1336
Genes (5): CCDC171, SETX, SRRM3, ZNF43, ZNF707

Column: mmc2.xlsx-Table_S6-Unnamed_1337
Genes (5): FAM216A, PGM1, RETREG1, SERPINE1, ZNF404

Column: mmc2.xlsx-Table_S6-Unnamed_1338
Genes (5): MYL7, SLC36A1, SPEM1, TRIM7, TRMT5

Column: mmc2.xlsx-Table_S6-Unnamed_1339
Genes (5): CALHM5, GASK1A, TBCC, UQCRC1, ZNF221

Column: mmc2.xlsx-Table_S6-Unnamed_1340
Genes (5): DEUP1, EPPIN, PECR, SPINT2, ZNF623

Column: mmc2.xlsx-Table_S6-Unnamed_1342
Genes (5): DAOA, PER1, SMTN, TAC1, WDR17

Column: mmc2.xlsx-Table_S6-Unnamed_1343
Genes (5): DBN1, HNRNPAB, LIPJ, TAAR1, TMEM62

Column: mmc2.xlsx-Table_S6-Unnamed_1344
Genes (5): ERRFI1, IFNA16, TATDN2, UPP2, ZNF121

Column: mmc2.xlsx-Table_S6-Unnamed_1345
Genes (5): BCO2, ING2, VIPR2, ZC3HAV1, ZNF768

Column: mmc2.xlsx-Table_S6-Unnamed_1346
Genes (5): CYP4F22, OR10J1, PON3, TFPI2, TNRC6B

Column: mmc2.xlsx-Table_S6-Unnamed_1348
Genes (5): FADS2, FAM107A, KCNK2, L3HYPDH, VSIG4

Column: mmc2.xlsx-Table_S6-Unnamed_1349
Genes (5): CDH11, GDNF, KMO, TCERG1L, TNFAIP1

Column: mmc2.xlsx-Table_S6-Unnamed_1350
Genes (5): DHCR7, DIRAS3, OR13H1, TM9SF1, ZBTB47

Column: mmc2.xlsx-Table_S6-Unnamed_1351
Genes (5): CNN3, KLF17, SGCB, SGSH, TBX5

Column: mmc2.xlsx-Table_S6-Unnamed_1352
Genes (5): ADAM12, IL5, KIAA1958, WNT9B, ZNF319

Column: mmc2.xlsx-Table_S6-Unnamed_1353
Genes (5): ASPDH, MCRIP2, OR10AG1, OR4K15, PSME3

Column: mmc2.xlsx-Table_S6-Unnamed_1356
Genes (5): GREB1L, NCR2, OR5B21, RTEL1, VAMP3

Column: mmc2.xlsx-Table_S6-Unnamed_1357
Genes (5): ABCG8, HOXA5, MYL6, RBM23, VPS52

Column: mmc2.xlsx-Table_S6-Unnamed_1358
Genes (5): ELAVL2, MGAT1, OR10A2, PITRM1, SLCO2A1

Column: mmc2.xlsx-Table_S6-Unnamed_1359
Genes (5): ACAD8, CDH9, DCTD, RETSAT, ZNF57

Column: mmc2.xlsx-Table_S6-Unnamed_1360
Genes (5): ADIG, HHIP, RASL10B, SCN2B, ZFYVE21

Column: mmc2.xlsx-Table_S6-Unnamed_1361
Genes (5): OR10X1, SLC9C1, SNAPC3, TMEM94, VWA2

Column: mmc2.xlsx-Table_S6-Unnamed_1362
Genes (5): CALR3, IYD, NRARP, SPATA20, ZDHHC19

Column: mmc2.xlsx-Table_S6-Unnamed_1364
Genes (5): LNPK, OR2Y1, SNX21, VN1R1, ZBTB7B

Column: mmc2.xlsx-Table_S6-Unnamed_1365
Genes (5): HOXA4, MTMR7, SLC35F6, ZBTB42, ZNF570

Column: mmc2.xlsx-Table_S6-Unnamed_1367
Genes (5): DNAH5, FAT4, PSMB4, RIDA, SDHB

Column: mmc2.xlsx-Table_S6-Unnamed_1369
Genes (5): CRACDL, NUDT10, RPF2, SPESP1, TMEM80

Column: mmc2.xlsx-Table_S6-Unnamed_1370
Genes (5): CNNM4, GPR119, IL20, SLC39A11, TUFT1

Column: mmc2.xlsx-Table_S6-Unnamed_1372
Genes (5): AMTN, CASQ1, FGFRL1, PAPOLB, TTC39B

Column: mmc2.xlsx-Table_S6-Unnamed_1373
Genes (5): ACCSL, ATP5PB, LEAP2, PACSIN1, TBC1D30

Column: mmc2.xlsx-Table_S6-Unnamed_1375
Genes (5): MAMDC2, NHLH1, NUDT11, OR5M8, P2RY6

Column: mmc2.xlsx-Table_S6-Unnamed_1376
Genes (5): ADAMTS16, GNAT3, NHERF4, RAB12, SRGAP3

Column: mmc2.xlsx-Table_S6-Unnamed_1378
Genes (5): CD163L1, EFHC2, GARIN5B, PRSS3, SNAI2

Column: mmc2.xlsx-Table_S6-Unnamed_1379
Genes (5): CXCL3, KATNA1, RBMS3, RELT, SREBF1

Column: mmc2.xlsx-Table_S6-Unnamed_1380
Genes (5): CCIN, OR51M1, PPP4R4, SHROOM3, TXNRD1

Column: mmc2.xlsx-Table_S6-Unnamed_1381
Genes (5): CEP104, MMP15, NPY, SEMA4D, TCTN2

Column: mmc2.xlsx-Table_S6-Unnamed_1382
Genes (5): ARSB, HMGN5, HSD17B3, ROR2, SEC24C

Column: mmc2.xlsx-Table_S6-Unnamed_1383
Genes (5): GREM2, PIK3C3, RAB13, SMPD4, ZC3H7A

Column: mmc2.xlsx-Table_S6-Unnamed_1384
Genes (5): GAL3ST3, KAZN, LDLRAD1, NT5C1A, PKP1

Column: mmc2.xlsx-Table_S6-Unnamed_1385
Genes (5): CD109, KRTAP1-3, MT1G, PLAU, SCML1

Column: mmc2.xlsx-Table_S6-Unnamed_1386
Genes (5): HDHD5, HDX, SLCO1A2, SLFN5, UPB1

Column: mmc2.xlsx-Table_S6-Unnamed_1387
Genes (5): AMDHD1, CRX, DEFB127, FAM219B, TNFRSF14

Column: mmc2.xlsx-Table_S6-Unnamed_1388
Genes (5): NASP, PIWIL1, RXFP4, SPINK8, TP73

Column: mmc2.xlsx-Table_S6-Unnamed_1389
Genes (5): KRTAP6-3, MAFF, NLRP10, SCO1, SRC

Column: mmc2.xlsx-Table_S6-Unnamed_1390
Genes (5): C1QL3, CD151, DUOX1, ST7L, WNT5B

Column: mmc2.xlsx-Table_S6-Unnamed_1391
Genes (5): GJD3, IL15RA, MAGEB1, NR5A2, ZCCHC24

Column: mmc2.xlsx-Table_S6-Unnamed_1392
Genes (5): APLP1, FAM234B, OR9A2, SCRN3, ZNF596

Column: mmc2.xlsx-Table_S6-Unnamed_1393
Genes (5): FBXL14, GP2, GRK4, NPLOC4, TMPRSS13

Column: mmc2.xlsx-Table_S6-Unnamed_1394
Genes (5): F11R, ID1, KIAA0040, LCE1C, MICALL2

Column: mmc2.xlsx-Table_S6-Unnamed_1395
Genes (5): GAS7, ITIH3, OR5P3, RTKN, WNT8B

Column: mmc2.xlsx-Table_S6-Unnamed_1397
Genes (5): BMP15, CYS1, MARK1, PDCL3, UCN

Column: mmc2.xlsx-Table_S6-Unnamed_1398
Genes (5): ALDH1A2, C1R, KCNJ3, LIN54, ZNF398

Column: mmc2.xlsx-Table_S6-Unnamed_1399
Genes (5): ACY1, CNOT6, INHBA, SPSB2, TAAR5

Column: mmc2.xlsx-Table_S6-Unnamed_1401
Genes (5): FABP9, NHSL3, PRRG1, RNMT, RUSC2

Column: mmc2.xlsx-Table_S6-Unnamed_1402
Genes (5): HABP2, NUTM2D, OPCML, RELA, TEKT1

Column: mmc2.xlsx-Table_S6-Unnamed_1403
Genes (5): AGTR1, LPAR1, REXO1, RNF144B, ZKSCAN8

Column: mmc2.xlsx-Table_S6-Unnamed_1404
Genes (5): DNASE1L1, IFT57, NGFR, PMCH, TMPRSS11A

Column: mmc2.xlsx-Table_S6-Unnamed_1405
Genes (5): C2CD3, IL31RA, RAD51B, RO60, ZNF257

Column: mmc2.xlsx-Table_S6-Unnamed_1406
Genes (5): CNOT9, MAGI2, OR10Q1, PTPN14, TRMT10C

Column: mmc2.xlsx-Table_S6-Unnamed_1408
Genes (5): ANKRD34C, GADL1, OLFML2B, OR5B3, WDR86

Column: mmc2.xlsx-Table_S6-Unnamed_1409
Genes (5): AKAP14, DEFB116, IFT56, SETDB1, TMEM52

Column: mmc2.xlsx-Table_S6-Unnamed_1410
Genes (5): HSFY1, IGF2BP3, SLC16A14, SPCS2, YKT6

Column: mmc2.xlsx-Table_S6-Unnamed_1411
Genes (5): CT55, DCDC2, LRCH4, MROH7, PABPC4L

Column: mmc2.xlsx-Table_S6-Unnamed_1412
Genes (5): GFRAL, MAPK8IP2, OR2L13, RLN2, ZNF883

Column: mmc2.xlsx-Table_S6-Unnamed_1413
Genes (5): GJA3, LRRC7, RAD18, ST14, TMEM150A

Column: mmc2.xlsx-Table_S6-Unnamed_1414
Genes (5): CYP3A7, GPR137C, MLF1, RXRB, TEC

Column: mmc2.xlsx-Table_S6-Unnamed_1417
Genes (5): CDH15, CENPO, NBPF1, PIP4K2B, ZNRF1

Column: mmc2.xlsx-Table_S6-Unnamed_1418
Genes (5): CLEC5A, KCNJ6, SERPINF2, TAS2R42, ZNF583

Column: mmc2.xlsx-Table_S6-Unnamed_1419
Genes (5): CPE, GJB4, OR6K3, PHETA2, SCARB1

Column: mmc2.xlsx-Table_S6-Unnamed_1420
Genes (5): AADACL3, ETV1, PANX3, PCBP3, TMEM106A

Column: mmc2.xlsx-Table_S6-Unnamed_1421
Genes (5): CSHL1, KPNA6, RGS20, SOX3, ZNF562

Column: mmc2.xlsx-Table_S6-Unnamed_1422
Genes (5): ADAMTS9, CRPPA, MILR1, OR5T1, ZNF608

Column: mmc2.xlsx-Table_S6-Unnamed_1423
Genes (5): ATG10, IL17D, MTG2, NXF3, XKR9

Column: mmc2.xlsx-Table_S6-Unnamed_1425
Genes (5): OR6M1, RXRG, SNRNP27, SPINK2, VN1R2

Column: mmc2.xlsx-Table_S6-Unnamed_1427
Genes (5): HOXD4, KIAA1210, SEMA4G, TMC6, TRAK1

Column: mmc2.xlsx-Table_S6-Unnamed_1428
Genes (5): DCX, IDS, KIF7, KRT80, RNF4

Column: mmc2.xlsx-Table_S6-Unnamed_1429
Genes (5): CAPN13, DCLRE1B, GABRR1, ITGB8, ZNF410

Column: mmc2.xlsx-Table_S6-Unnamed_1431
Genes (5): INSM2, NMNAT2, NUMBL, OR5P2, TSPAN19

Column: mmc2.xlsx-Table_S6-Unnamed_1433
Genes (5): MCMDC2, MTCL2, RRH, SIRT5, ZNF800

Column: mmc2.xlsx-Table_S6-Unnamed_1436
Genes (5): NCAM2, PPP1R13L, SOX15, SPAST, SUFU

Column: mmc2.xlsx-Table_S6-Unnamed_1438
Genes (5): ARIH1, ELAVL4, TANK, TRIM39, UNC5B

Column: mmc2.xlsx-Table_S6-Unnamed_1439
Genes (5): HOXB5, MMP12, POMC, PTGES, UBL3

Column: mmc2.xlsx-Table_S6-Unnamed_1440
Genes (5): AKR7L, PDK1, SEC22A, SLC29A4, USP1

Column: mmc2.xlsx-Table_S6-Unnamed_1441
Genes (5): MSMP, TAS2R50, THAP5, UBE3C, ZNF503

Column: mmc2.xlsx-Table_S6-Unnamed_1442
Genes (5): KCNMA1, NUP42, PTGFR, SLC45A1, ZNF644

Column: mmc2.xlsx-Table_S6-Unnamed_1443
Genes (5): DEFB119, OR5T3, SLC51A, SMUG1, ZNF281

Column: mmc2.xlsx-Table_S6-Unnamed_1444
Genes (5): NTRK1, OSBPL6, PLEKHF2, TAS2R19, TMEM86A

Column: mmc2.xlsx-Table_S6-Unnamed_1445
Genes (5): BCL2L11, BICDL2, MKX, SVOPL, TRAPPC13

Column: mmc2.xlsx-Table_S6-Unnamed_1446
Genes (5): KYNU, SIM1, SLC35D4, TAPBP, ZDHHC2

Column: mmc2.xlsx-Table_S6-Unnamed_1447
Genes (5): DIPK1B, PMP2, RIMS3, SLC25A1, TAX1BP1

Column: mmc2.xlsx-Table_S6-Unnamed_1448
Genes (5): FBLN1, GKN2, IGSF10, MOGAT1, UBE2N

Column: mmc2.xlsx-Table_S6-Unnamed_1449
Genes (5): ANKRD35, EGR3, KCNS1, OR1J2, SREK1IP1

Column: mmc2.xlsx-Table_S6-Unnamed_1450
Genes (5): CCDC33, CD207, RHOV, TMEM119, ZNF148

Column: mmc2.xlsx-Table_S6-Unnamed_1451
Genes (5): CA14, EBF2, EDDM3A, SHOC2, ZFHX2

Column: mmc2.xlsx-Table_S6-Unnamed_1452
Genes (5): CNGA2, NUFIP1, RPS4Y2, TRAIP, VPS26A

Column: mmc2.xlsx-Table_S6-Unnamed_1454
Genes (5): NLGN4Y, NUP58, OR5T2, OR8D2, UTY

Column: mmc2.xlsx-Table_S6-Unnamed_1458
Genes (5): NUB1, OCSTAMP, RAB23, SPATA21, YIPF5

Column: mmc2.xlsx-Table_S6-Unnamed_1459
Genes (5): KRTAP13-4, MRPS22, RFX7, TIPE1, ZNF846

Column: mmc2.xlsx-Table_S6-Unnamed_1460
Genes (5): LEP, PPP1R27, RAB39A, UBE2W, WSCD1

Column: mmc2.xlsx-Table_S6-Unnamed_1461
Genes (5): GNRHR, SETD4, SLC1A2, ZNF518A, ZNF76

Column: mmc2.xlsx-Table_S6-Unnamed_1462
Genes (5): AMER2, DNAJB5, MUC5B, NMU, TIA1

Column: mmc2.xlsx-Table_S6-Unnamed_1463
Genes (5): CRYGA, CTNNA2, SMARCA1, TRIM15, ZCCHC10

Column: mmc2.xlsx-Table_S6-Unnamed_1464
Genes (5): PLB1, PLPP2, RLN3, YY2, ZZZ3

Column: mmc2.xlsx-Table_S6-Unnamed_1465
Genes (5): ACVRL1, JMY, KCNE5, RHOU, SLC12A5

Column: mmc2.xlsx-Table_S6-Unnamed_1466
Genes (5): CREG2, MARCKS, MTNR1A, SLC37A2, UNC5D

Column: mmc2.xlsx-Table_S6-Unnamed_1467
Genes (5): CABP4, DUSP7, ERC2, SLC17A4, USP25

Column: mmc2.xlsx-Table_S6-Unnamed_1468
Genes (5): KCNA5, MEAK7, PPP2R5E, SCCPDH, TIAL1

Column: mmc2.xlsx-Table_S6-Unnamed_1469
Genes (5): CFAP251, CSF1, MFAP4, NPAS3, YWHAQ

Column: mmc2.xlsx-Table_S6-Unnamed_1470
Genes (5): DSG2, SH3BP2, SPATA12, TNC, VSX1

Column: mmc2.xlsx-Table_S6-Unnamed_1471
Genes (5): GRID1, PGM5, SLC47A1, SNRPF, TAF9B

Column: mmc2.xlsx-Table_S6-Unnamed_1472
Genes (5): KIAA0753, OBSL1, RHCG, SRGAP1, ZNF322

Column: mmc2.xlsx-Table_S6-Unnamed_1473
Genes (5): MORN2, NOL10, SLC6A20, UTP23, ZSCAN1

Column: mmc2.xlsx-Table_S6-Unnamed_1474
Genes (5): NGEF, PTGR2, SYT15, TSSK1B, WDR36

Column: mmc2.xlsx-Table_S6-Unnamed_1476
Genes (5): DYNLRB2, PKP3, RIPK4, RSBN1, SYT1

Column: mmc2.xlsx-Table_S6-Unnamed_1477
Genes (5): PAICS, SLC27A6, SLFN12L, SNX16, ZIC5

Column: mmc2.xlsx-Table_S6-Unnamed_1478
Genes (5): ACADL, AHRR, OR52M1, VSTM4, ZNF654

Column: mmc2.xlsx-Table_S6-Unnamed_1479
Genes (5): HTR3E, INSYN2A, SHOX, TP63, ZNF614

Column: mmc2.xlsx-Table_S6-Unnamed_1481
Genes (5): OSR2, SFTPB, TAB1, USP53, ZXDC

Column: mmc2.xlsx-Table_S6-Unnamed_1482
Genes (5): ITLN2, PTGFRN, SLC26A2, VCX2, XKR6

Column: mmc2.xlsx-Table_S6-Unnamed_1485
Genes (5): COLEC12, KCNJ10, NUDT6, RHBG, ZNF280D

Column: mmc2.xlsx-Table_S6-Unnamed_1486
Genes (5): FUNDC1, RCN2, RIBC1, WDR49, WWTR1

Column: mmc2.xlsx-Table_S6-Unnamed_1487
Genes (5): ATOH1, DMAC2, RAB3B, TRMT1L, ZNF90

Column: mmc2.xlsx-Table_S6-Unnamed_1489
Genes (5): FBXW10B, PIP5KL1, SPRR2G, UBE2L3, ZP3

Column: mmc2.xlsx-Table_S6-Unnamed_1490
Genes (5): ADGRD1, CIDEC, DUXA, PRKCI, RHBDL2

Column: mmc2.xlsx-Table_S6-Unnamed_1491
Genes (5): H1-1, P2RY1, RHBDF1, THOC2, TYW1B

Column: mmc2.xlsx-Table_S6-Unnamed_1493
Genes (5): AJAP1, OSGEPL1, PAPPA, TRIM45, TRNT1

Column: mmc2.xlsx-Table_S6-Unnamed_1494
Genes (5): AKR7A3, LRIT3, OPN1MW, OR10G3, RIOK2

Column: mmc2.xlsx-Table_S6-Unnamed_1495
Genes (5): ATF7, MAP3K19, SLC6A3, TACSTD2, TMX1

Column: mmc2.xlsx-Table_S6-Unnamed_1496
Genes (5): KMT2B, MASP1, MEGF11, ODF1, ZNF706

Column: mmc2.xlsx-Table_S6-Unnamed_1497
Genes (5): DYNLT5, GNAI1, OBP2B, THPO, ZMYM5

Column: mmc2.xlsx-Table_S6-Unnamed_1498
Genes (5): HDAC9, HELT, KRTAP6-2, TMC8, ZNF234

Column: mmc2.xlsx-Table_S6-Unnamed_1499
Genes (5): GJA8, SCOC, TENM1, ZFHX4, ZNF761

Column: mmc2.xlsx-Table_S6-Unnamed_1500
Genes (5): ANO5, ETNPPL, PHLDB1, RNF180, STARD3NL

Column: mmc2.xlsx-Table_S6-Unnamed_1501
Genes (5): CADPS2, PKIB, STAC, SYPL2, ZBTB21

Column: mmc2.xlsx-Table_S6-Unnamed_1503
Genes (5): FSD1L, HSPA4, SCN4A, SEMA3C, ZNF317

Column: mmc2.xlsx-Table_S6-Unnamed_1504
Genes (5): DEFB123, EPX, NR2E3, PPP6C, TMPRSS11D

Column: mmc2.xlsx-Table_S6-Unnamed_1505
Genes (5): MOB3C, NOXRED1, PDGFRA, TRIM54, VPS29

Column: mmc2.xlsx-Table_S6-Unnamed_1506
Genes (5): FOXQ1, LMX1A, OR5W2, UBQLN1, YWHAB

Column: mmc2.xlsx-Table_S12-Table_S12_The_genes_significantly_correlated_positively_or_negatively_with_CELF1
Genes (890): A2M, ABCA8, ABCD3, ABHD5, ACSL1, ACSS2, ACTL6A, ADA2, ADAM19, ADAM28, ADAMTS3, ADCY1, ADIPOR2, ADRB1, ADSS1, AGA, AGAP3, AGPAT5, AGTPBP1, AIF1, AK2, AKAP19, ALAD, ALCAM, ALDH1A1, ALG5, ALOX5, ALOX5AP, AMOTL2, AMPD3, ANGPTL2, ANKIB1, ANKRD13A, ANKRD44, ANLN, ANXA5, APBB1IP, APBB2, APIP, APOD, ARAP2, ARFIP1, ARHGAP19, ARHGAP32, ARHGDIB, ARHGEF6, ARL4A, ARL4D, ARMCX6, ASCC1, ASH1L, ASPA, ASPHD2, ATG3, ATL3, ATM, ATOX1, ATP10B, ATP11C, ATP6V0E1, BACH1, BAIAP2, BAMBI, BASP1, BBS9, BCHE, BCL11A, BEST1, BRI3BP, BTBD9, C11orf71, C14orf132, C1GALT1, C1QB, C1orf115, C1orf198, C21orf91, C2CD2L, C2CD4C, C3, C6orf52, CA2, CABIN1, CABP1, CACNA1E, CACNA1I, CACNB1, CACNB3, CACNG3, CACNG8, CAMK1D, CAMK1G, CAMK2A, CAMKV, CAPN3, CARNS1, CAT, CAV1, CAVIN1, CBFB, CBR1, CBX6, CCDC3, CCDC90B, CCNE2, CCNF, CCNG1, CCNO, CD164, CD2AP, CD37, CD55, CD58, CD9, CDC14B, CDC42EP1, CDC42EP3, CDC42SE1, CDH12, CDK4, CELF1, CELF2, CELF3, CELF4, CELF5, CELSR3, CERCAM, CFL2, CHAF1B, CHCHD5, CHD1L, CHD5, CHRD, CHRM1, CHRM3, CHST3, CHURC1, CIAO2A, CILK1, CLCA4, CLCC1, CLDN11, CLDND1, CLIC1, CLIC4, CLMN, CLNS1A, CMIP, CMTM5, CNDP1, CNKSR2, CNKSR3, CNNM1, CNP, CNTN2, CNTNAP4, COL4A5, COL9A2, COL9A3, COMMD6, CPLX2, CPNE5, CPOX, CPPED1, CREB3L2, CREB5, CRELD2, CRYBG3, CRYL1, CSRNP3, CTNNA1, CTPS2, CTSS, CTSZ, CTXN1, CUTC, CXCL14, CYB5A, CYB5R2, CYP27A1, CYP2J2, CYP46A1, CYTH1, DAAM2, DAB2, DAB2IP, DAD1, DAZAP2, DBN1, DCX, DDN, DDR1, DENND5A, DEPDC7, DERA, DGKA, DGKZ, DHFR2, DICER1, DIP2B, DIPK1C, DISP2, DLGAP4, DMRT2, DNAJC15, DNER, DOCK1, DOCK10, DOCK2, DOCK5, DPF1, DPP3, DPY19L4, DRAM2, DST, DUSP10, DUSP2, DYSF, EDIL3, EEF1D, EFHD1, EFHD2, EFNA3, EFS, EGR3, EIF3G, ELAPOR1, ELF1, ELK1, ELOVL1, ELOVL7, ELP4, ENDOD1, ENOSF1, ENOX2, ENPP2, ENPP6, EPB41L4B, EPHB6, EPS8, ERAP1, ERBB3, ERI2, ERMN, ERMP1, ETFRF1, EVI2A, EVI2B, EXOSC8, FA2H, FAIM, FAM107B, FAM111A, FAM131A, FAM13A, FAM149B1, FANCL, FAT3, FBXO41, FBXO44, FBXO7, FBXO8, FBXW7, FCGRT, FEZ1, FGD1, FGFR2, FGL2, FIS1, FKBP11, FKBP15, FKBP8, FLNB, FLNC, FLRT2, FMNL2, FNBP1, FNTA, FOLH1, FOXN2, FRMD4B, FSAF1, FUCA2, FUT8, FYCO1, FZD3, FZD5, GAB1, GAB3, GABARAP, GABPA, GALC, GALNT10, GALNT7, GATM, GCA, GCDH, GCLC, GFOD1, GIMAP2, GIMAP4, GIMAP6, GIMAP8, GIN1, GIT1, GJB1, GLDN, GLIPR2, GM2A, GNA13, GNAI3, GOLGA7, GPR162, GPR34, GPR37, GPR63, GPSM2, GREM1, GRHPR, GRIK5, GRIN1, GRK6, GRM2, GSK3A, GSN, GSTZ1, GTF2A2, H2AC6, H2AJ, H2BC21, HADH, HADHA, HAUS1, HAUS4, HBEGF, HBP1, HDAC1, HDAC11, HECW1, HEG1, HEPH, HHATL, HHIP, HIBCH, HIP1, HIP1R, HLA-DPA1, HLA-DRA, HLA-DRB1, HMGCL, HMGN2, HNMT, HNRNPF, HOMER1, HPS5, HRH1, HRK, HSD11B1, HSD17B10, HSD17B4, HSPA2, HTATIP2, HTR1A, HTR1E, HTR2A, IDH1, IFIT2, IFNGR1, IFT88, IL13RA1, INHBB, IP6K3, IQGAP1, IQSEC2, IQSEC3, IRF2, ISLR2, ITGA2, ITGB1, ITGB2, ITPKA, IVNS1ABP, IWS1, JAM3, JPH1, JPH3, JPH4, KANK4, KCNAB2, KCNB1, KCNH3, KCNJ4, KCNMA1, KCNN1, KCNQ2, KCNS1, KCTD1, KCTD3, KDM6A, KIF13B, KIF17, KLF3, KLF5, KLHL36, KLK6, KNDC1, KRTCAP2, LACTB2, LAMA4, LAMB3, LAMP2, LAP3, LARP1, LAYN, LBR, LGALS1, LGALS3BP, LGR5, LINGO1, LINGO2, LIPA, LITAF, LLGL1, LMNB2, LPCAT2, LRATD1, LRATD2, LRFN5, LRIG3, LRP2, LRRC2, LRRC8D, LRRFIP1, LRRTM4, LY6H, LY86, LY96, LYPLAL1, LYZ, LZTS1, MAFG, MAG, MAGT1, MAL, MAN2A1, MANEA, MAP3K1, MAP3K10, MAP4K5, MAPK11, MARCKSL1, MATK, MATN2, MBOAT7, MCAM, MCM5, MEF2C, MEIS1, MESD, MFAP3L, MFHAS1, MFSD1, MICALL1, MIF4GD, MIS12, MLH1, MMP16, MOG, MOSPD2, MPHOSPH8, MRPS28, MRTFA, MSH6, MSN, MTFR1, MTMR10, MTUS1, MTUS2, MYBL1, MYLK, MYO1D, MYO1E, MYT1L, NAB2, NAGPA, NCS1, NCSTN, NDE1, NDRG1, NECAB2, NEDD4L, NEK3, NEUROD2, NEXMIF, NFE2L2, NHLH2, NHSL3, NINJ2, NIPAL2, NIPAL4, NOC3L, NOL4, NOS1AP, NOVA2, NPC1, NPC2, NPM2, NPTX1, NPTXR, NPY1R, NR2F1, NRXN2, NSMCE4A, NT5DC1, NTRK3, NUDCD2, NUDT12, NUP107, NUP160, OLFM1, OLFML3, OLIG2, OMA1, OPRL1, ORMDL2, OSBPL6, OSBPL9, OST4, OSTC, PABPC5, PACC1, PACS1, PAK2, PAK3, PAK5, PAK6, PAQR4, PARP4, PBX3, PCCB, PCNA, PCNX2, PCSK6, PDE1C, PDE2A, PDE4B, PDE6D, PDE8A, PDIA4, PDZD4, PEPD, PEX2, PHLDB1, PHLPP1, PHYHIP, PIAS2, PICALM, PIGA, PIGF, PIGN, PIGP, PIGX, PIR, PITPNM2, PKD2, PKDCC, PKIG, PKNOX2, PLAAT3, PLCL1, PLD1, PLEKHG3, PLEKHH1, PLIN3, PLLP, PLP1, PLS3, PLXNA1, PLXNA2, PMP22, PNCK, POC1B, POC5, POLA1, POLD2, POLI, POLR2G, POP5, POPDC1, PPFIBP2, PPIB, PPIF, PPP1R9B, PPP2R3A, PRDM2, PRDX1, PRDX4, PREX1, PRIMA1, PRKAA2, PRKACA, PRKAR1B, PRKAR2B, PRKCG, PRKCH, PRKCQ, PRKN, PRR18, PRR5L, PRRG1, PRRT2, PSD, PSD3, PSEN1, PSMB10, PTK2, PTMS, PTPA, PTPDC1, PTPRC, PTPRR, PTPRT, PXK, QDPR, QKI, RAB26, RAB9A, RAP1B, RAP1GAP, RAPGEFL1, RASGRP3, RASL11B, RASSF2, RASSF7, RBBP9, RBFOX3, RBL2, RBM24, RBMX, RCAN3, RCBTB1, RCBTB2, RCOR2, RECQL, REEP3, RFFL, RFTN2, RFXANK, RHOA, RHOU, RIN1, RIN2, RIPOR2, RNASE1, RNASEH2A, RNF114, RNF125, RNF13, RNF141, RNF150, RNH1, RORB, RP2, RPL10A, RPL30, RPRM, RPS12, RPS13, RPS25, RPS27L, RSU1, RTKN, RTN4R, RTTN, RUNDC3A, RXYLT1, S100B, S1PR5, SALL1, SAR1B, SATB2, SAXO6, SCD, SCN2A, SCN3A, SCN3B, SEC11A, SEC23B, SELENOP, SELL, SEMA3B, SEMA4A, SEMA6A, SEMA6B, SERINC5, SERPINA1, SERPINB6, SETBP1, SFT2D1, SGCE, SGK1, SGK2, SGMS1, SGSM2, SH3BGR, SH3BP4, SH3TC2, SHC4, SHISA2, SHROOM4, SIPA1L1, SLAIN1, SLC12A2, SLC13A3, SLC17A7, SLC25A13, SLC25A22, SLC25A23, SLC26A4, SLC26A9, SLC30A3, SLC31A2, SLC35B2, SLC35D1, SLC35D2, SLC39A8, SLC45A3, SLC48A1, SLC60A1, SLC7A6OS, SLC8A2, SLC9A9, SLCO1A2, SNAP23, SNAPIN, SNPH, SNRPG, SNX1, SNX18, SNX6, SORCS1, SOS2, SPARC, SPART, SPATA13, SPATA6, SPATS2, SPG11, SPIRE2, SPOCK3, SPP1, SPTBN4, SPTLC2, SRD5A3, SRPX, SRRM4, SSBP4, SSTR2, ST13, ST18, ST6GALNAC3, ST8SIA3, STAMBP, STK3, STRN4, STX1A, STXBP3, STYX, SUCLG2, SUN2, SYNGAP1, SYNGR2, SYNPO, SYPL1, SYT5, SYT7, TAF7L, TAFA1, TAFA4, TALDO1, TANC1, TANK, TARS3, TBC1D12, TBC1D2, TBR1, TCEA1, TCF12, TESK2, TET2, TF, TGFA, TGFBR1, TGFBR2, THADA, THBS2, THRB, TINF2, TJAP1, TJP2, TLCD5, TMBIM4, TMC6, TMCC3, TMED10, TMEM101, TMEM119, TMEM121B, TMEM123, TMEM125, TMEM140, TMEM179B, TMEM209, TMEM218, TMEM273, TMEM38B, TMEM42, TMEM59, TMEM63A, TMEM63C, TMEM64, TMEM87A, TMEM98, TMTC2, TMTC4, TMX1, TNC, TOMM40, TOR1AIP1, TP53I11, TPPP3, TRAFD1, TRAM1, TRAPPC6A, TREM2, TRERF1, TRIM46, TRIM59, TRPM6, TSHZ3, TSPAN15, TSPAN17, TSPAN31, TSPAN8, TSPYL2, TTBK1, TTC27, TTC9B, TTYH2, TUBA1A, UGT8, UNC5A, UNC5D, USH1C, USP40, USP54, VAMP2, VAMP3, VAMP8, VEZF1, VIPR1, VPS35L, VRK2, VWA1, WASHC3, WASHC4, WASHC5, WDR20, WIPF1, WNT10B, YES1, YIF1A, ZDHHC20, ZDHHC9, ZER1, ZFYVE16, ZHX2, ZMYM1, ZNF274, ZNF300, ZNF404, ZNF518A, ZNF521, ZNF536, ZNF621, ZNF644, ZNF678, ZNF691, ZNF708, ZNF83
